Gene lists read by software from the paper's tables and supplementary files (Rummagene). Names were converted to human gene symbols, whatever the organism studied; row order is not kept.

Genes (10): A2M, APOA1, APOD, C4A, CFH, CNDP1, HRG, KLK6, SPARC, WFIKKN2
Column: JO2019-3283629.nxml--Gene_name
Caption: a strict t-test difference criteria (Method section) and several statistically significant proteins were identified (**Table 1**)  Statistically significant increased or decreased proteins in ALL samples during induction with P<0.05C4AHRGAPOA1KLK6CNDP1CFHA2MAPODWFIKKN2SPARC

Paper: PMC6521476
